Source: Rummagene, which extracts columns of genes from supplementary tables. Genes are given as human symbols even where the study used another organism, and not in the table's order.

Genes (8): HK1, HK2, LDHA, PKM, SLC2A1, SLC2A2, SLC2A3, SLC2A4
Column: pone.0141413.s006.docx-0-Primer
Caption: Primer sequences are listed in **S2 Table**  Primer sequences for qRT-PCR.(DOCX)  Click here for additional data file

Paper: PMC4625049
